Paper: PMC10196618
Source: Rummagene, which extracts columns of genes from supplementary tables. Genes are given as human symbols even where the study used another organism, and not in the table's order.

Column: Table_1.docx-0-List_of_molecular_markers
Caption: methods (FISH). The list of molecular markers included in this study is shown in **Supplementary Table 1**  Click here for additional data file
Genes (5): ACVR1, FGFR2, KMT5B, NRAS, PTPN11

Column: Table_1.docx-0-List_of_molecular_markers_1
Caption: methods (FISH). The list of molecular markers included in this study is shown in **Supplementary Table 1**  Click here for additional data file
Genes (5): ATRX, FGFR3, KRAS, NTRK2, RB1

Column: Table_1.docx-0-List_of_molecular_markers_2
Caption: methods (FISH). The list of molecular markers included in this study is shown in **Supplementary Table 1**  Click here for additional data file
Genes (5): BCOR, FGFR4, MAP2K1, NTRK3, SMARCA4

Column: Table_1.docx-0-List_of_molecular_markers_3
Caption: methods (FISH). The list of molecular markers included in this study is shown in **Supplementary Table 1**  Click here for additional data file
Genes (5): BRAF, FUBP1, MET, PDGFRA, SMARCB1

Column: Table_1.docx-0-List_of_molecular_markers_4
Caption: methods (FISH). The list of molecular markers included in this study is shown in **Supplementary Table 1**  Click here for additional data file
Genes (5): CDK4, H3-3A, MYB, PEG3, TERT

Column: Table_1.docx-0-List_of_molecular_markers_5
Caption: methods (FISH). The list of molecular markers included in this study is shown in **Supplementary Table 1**  Click here for additional data file
Genes (5): CDK6, H3C2, MYBL1, PIK3CA, TOP3A

Column: Table_1.docx-0-List_of_molecular_markers_6
Caption: methods (FISH). The list of molecular markers included in this study is shown in **Supplementary Table 1**  Click here for additional data file
Genes (6): CDKN2A, CIC, H3C3, MYC, PIK3CB, TP53

Column: Table_1.docx-0-List_of_molecular_markers_7
Caption: methods (FISH). The list of molecular markers included in this study is shown in **Supplementary Table 1**  Click here for additional data file
Genes (6): CDKN2B, EGFR, IDH1, MYCN, PIK3R1, TSC1

Column: Table_1.docx-0-List_of_molecular_markers_8
Caption: methods (FISH). The list of molecular markers included in this study is shown in **Supplementary Table 1**  Click here for additional data file
Genes (5): FBXW7, IDH2, NF1, PPM1D, TSC2

Column: Table_1.docx-0-List_of_molecular_markers_9
Caption: methods (FISH). The list of molecular markers included in this study is shown in **Supplementary Table 1**  Click here for additional data file
Genes (5): FGFR1, KIT, NOTCH1, PTEN, YAP1
